Paper: PMC3102668 (part 6 of 7)
Source: Rummagene, which extracts columns of genes from supplementary tables. Genes are given as human symbols even where the study used another organism, and not in the table's order.

Column: pone.0019774.s015.xls-Lantang-postnatal-human_Gene
Genes (1587): ACP2, NDUFS8, LAP3, GNPDA2, DNAJC2, ERN2, MAPRE1, RYR1, SPTAN1, APOE, KIF20B, RANBP9, MAPK3, FH, DDX47, N4BP2L2, PSMC1, GTF2F1, CMTM3, CYTH2, CSRP1, CD163, NCOR2, HSD17B12, CRAT, CCDC107, TCEA1, GORASP2, ZFP36L1, ZFAND5, UTP18, ATP6V1E1, IRF9, CNOT11, WASF2, SHMT2, PLA2G7, NET1, GABARAPL1, DDR1, F3, RPL14, JAK2, PLCL2, IPO11, CA14, OPTN, EMC9, GLS, TMBIM6, ITGA9, BIRC3, PACSIN3, LRRC75B, AHCYL2, NFATC3, DKC1, ITIH5, ISCU, NUP188, CWC15, H2AJ, TRIM5, UBR5, TBC1D1, MTHFD2, FYCO1, TM9SF3, PLD3, NR4A3, GPS2, PSMB7, NOP14, SRSF2, GRPEL2, PECR, FCGRT, HSPB2, TMEM179B, IGFBP2, UPRT, PSMD8, MTMR6, CTH, PDLIM1, UBE2G1, ADSL, IRF7, FSD2, PA2G4, REEP3, CASP7, HIF1AN, ZNF239, PDCD5, DYNLT3, HSPB8, RUVBL1, PPP1CB, KLHL31, RAMP1, FHL3, CD74, DSTN, PSMD11, RGL2, ALG3, SNF8, C2CD5, GSTO1, MAPRE3, DUSP11, RXRB, WDR26, CD81, IBA57, NHLRC2, NDUFV2, PLCD4, EEF1AKMT1, PLN, VPS26A, PFDN1, TXNIP, HSPA5, COMTD1, PSMG1, KLHDC3, PCID2, NUP133, LCMT1, FAM234B, ADSS1, TMED7, ESD, CHKB, MSRB1, ACADS, NPTN, AMPD1, EXOSC5, RSL24D1, MYLIP, DNAJB9, ABHD11, ATP6V0D2, LSG1, DAD1, CCNC, HDDC3, HMGN2, ETS2, CCNG1, RRN3, STRAP, ECI2, SMAP1, BIN1, MRPL53, DHRS11, DARS1, SLC38A5, NABP1, IQSEC1, GRN, PAFAH1B1, MTMR10, MAPK6, MALSU1, GPD1L, PKM, MRPL36, RB1CC1, GUCD1, QDPR, EIF2S2, NUDT14, SF3B4, RRAGB, NDUFS1, TCEAL8, PRDX6, VLDLR, ANAPC16, ENG, TSR2, FAAH, BRD2, CPT1B, SRSF1, PCYT1B, VCAM1, SUPV3L1, RILP, ANXA8, ARID5B, HSPBP1, MYOZ3, UBXN4, MAFB, PLOD1, MED6, ZC3H7A, MMP11, MRPL12, WDR44, SSB, C1QBP, PAIP1, LXN, SMN1, PRKAA2, DCN, VEGFD, MARVELD1, SCAP, PDCD6IP, CAMK2G, ZFTRAF1, PAPOLA, TRMT2A, ATP5F1A, IFIT2, C6orf62, QPCT, AKT1S1, COX7B, CAT, ARPC3, HSF1, CNOT1, NSD1, PGRMC1, LIN52, SCAND1, ATP6V1G1, SERPINH1, CDC5L, CDC42SE2, PABPC1, TARS2, DPCD, MED31, SYNCRIP, CMPK1, ADIPOR2, AURKAIP1, FKBP4, MPC1, GCN1, ACYP1, RHBDD3, RPRD1A, HSPA4, TUBA4A, PDSS2, CBX5, CCT7, NKIRAS1, MRPL33, B9D1, MYOZ2, BLOC1S1, ADAMTS20, LAMTOR3, CA3, PIK3C3, UROD, SF3B1, UBL7, VAT1, PTP4A3, SCFD1, MICU2, TM9SF1, TOX4, TMEM222, GPC4, MTUS2, PTX3, ZRANB2, TMED10, FEZ2, PLIN5, APOOL, IDE, ERMARD, KCTD2, ACOT13, CCT3, C10orf88, GTF2I, DNAJC24, COQ8A, EIF4EBP1, HAUS2, MRPL42, UBA3, COPS5, NR3C1, SEC13, SEC61A1, AKIRIN1, NTAQ1, FLNC, UBA2, DHX15, R3HDM1, ITGB1, ZFYVE27, KCMF1, TERF2IP, ACOT8, ZDHHC9, ATP5IF1, CDKN1A, GYG1, TCEA3, HNRNPH3, ACO2, LIAS, NUP50, DAG1, PSMA6, STAT3, P3H4, ACVR1, HMGN4, WWP1, NCLN, SORBS1, RNASEK, PDGFRB, COQ5, ETFRF1, ATAD1, IFNGR2, EIF3M, BNIP3L, NCKIPSD, PLAAT3, SLC25A39, RAE1, LDHA, IDH3A, MYF6, ECI1, NDUFS2, STAG2, SMAD4, KCNA5, CSNK1E, C3, EIF3A, RAB13, KIFBP, ARHGAP35, GET3, ASB2, FASN, NPR1, ASAP1, NDUFAB1, PSMG4, MYF5, UBE2D4, ALDH1A3, ATP5PO, ABCB6, COA5, SNRPC, NUDT2, C4orf46, MYH7, BFAR, DENND4B, ANKRD1, GAR1, SPARC, CORO1C, UBFD1, PRPF39, PCCB, ASXL1, TNC, TAMM41, ISOC1, SFXN4, ARF4, ENPP1, RAB5C, UTP11, EIF4ENIF1, POSTN, TIMM50, NIBAN2, PREB, MTERF3, FCGR3B, RPL36, NDUFA5, SMTNL2, LUC7L3, SUMO2, CAV1, PSMA5, SLC7A8, URB2, LY6E, KGD4, RNF10, CTNNBL1, NOTCH4, ISCA2, MFSD8, HNRNPUL1, DNASE1L1, CD9, HMGCL, SNTB1, NEB, ACTR10, NUP93, PDE4A, ARG2, EEA1, PRKRA, CHCHD10, SPRY2, ADRA2C, ARGLU1, U2AF1, DEK, CAMK2D, HNRNPK, CMSS1, RABGGTB, PSMA4, MGRN1, MTG1, MAFG, EIF4G2, HSPB3, MAPK8IP1, AIFM1, ZNHIT1, ACY1, DCTN1, PTH1R, SGCE, POLDIP2, EWSR1, APEH, STARD7, TYSND1, CLDN7, VMA21, MTCH2, METTL1, POLR1D, FCHSD2, RNASEH2C, MAN2A2, SNRPD1, CALM1, GMPR2, RHOQ, CCSER2, REXO2, WDR45, MESD, HYI, CERS2, SMG5, CCL2, USP37, RBM22, ACAT1, MUSTN1, ENSA, SEC11C, SLC25A5, BTG3, CD320, NPEPL1, WDR13, FHL1, COL5A2, EZR, DLD, LRRC57, CD34, NUP88, MMP2, RBM5, CNPPD1, APOO, PBX3, TGFBI, INPP5F, CPSF2, MIGA2, POMGNT1, COMMD3, ACACB, ABRA, HSPA13, LRRC39, DNAJC14, BMS1, MFAP1, SNTA1, TMEM98, TRAM1, C6orf120, PPP1R11, KDM1A, ATP1B1, MEF2D, LPAR6, PAPSS1, GNB2, MAP4, COMMD6, MAP7D1, CMBL, DCUN1D1, RCOR1, FJX1, NNT, BAG3, KLF15, PSME1, SEC24A, GNL3, NECAP1, PPP6C, HK2, EIF1AY, CKMT2, EYA4, ANAPC15, CUEDC1, UBE2F, CCNDBP1, TSPAN31, ANGPTL1, NUP85, TNFRSF13B, PDLIM3, FITM1, PRKCH, PACSIN2, VDAC3, CDC34, CAPRIN1, HAPSTR1, MLLT11, CDH5, SMYD2, TIMM44, PCGF3, NDUFAF5, VDAC1, CMAS, RCSD1, UTP14A, MZT1, TYK2, ALYREF, TPM2, USP24, MAVS, PPP1R3C, ETFA, SCAMP1, CRBN, ANXA4, DNAJB11, DNAJC15, FBXL3, FUNDC2, SS18L2, GRSF1, AKR1C1, HSD17B4, HLA-DQA1, NUDC, IFFO2, NOP53, PARP14, BICD2, PYCR3, PRELID3B, PAGR1, FOLR1, HP1BP3, CRY1, NISCH, PGM3, NTN1, CDKN1B, MYOZ1, ANK3, PDPK1, TNNT1, TPT1, SPRY1, PLEKHJ1, GALNS, ANXA1, PLEKHA1, RPF2, CHMP2A, GLMN, GALT, SGCD, AHCY, MAGED1, FKBP10, SELENOW, TSC22D1, VKORC1, RHOC, ISG15, PNMT, POLR2H, SOD2, COX7C, NUTF2, EIF4A3, PNISR, PEPD, RAD23B, MTMR14, DTNB, EIPR1, GPHN, TXN, ARHGEF11, PXDC1, UFC1, TXN2, EVA1B, ANKRD28, MYL1, PER1, VAPB, MTA3, CIPC, WIPI2, BAG1, TRAFD1, SOCS6, NID2, COL6A1, TMEM208, NUB1, OGN, EHMT2, TOMM70, SERP1, CD47, TMEM131, SELENON, PSMA2, MCTS1, BACH2, FAM3A, MAF1, NAA20, LAMP1, MTX1, CHRAC1, IFIT1B, ERI3, AOC3, NRAS, WDR18, LPIN1, DNAJB5, DDB2, PPP1R15A, STIP1, FAN1, GDI1, HSPE1, ST7, SARAF, CSTF1, PSMD10, IFRD1, BAG2, CHIC2, FBXO31, VBP1, ATP6AP2, PGAM2, CPSF7, PTGR2, ALDH5A1, SETD3, PTPN21, ITM2B, STMN1, CETN2, LYPLA1, PXDN, CCPG1, SEC11A, EMC2, TENT5A, HDAC7, FHOD3, CYB5A, MLF1, INPPL1, GNPAT, TBC1D12, ATF6B, USF2, ABI1, UBTD1, FABP3, ARPC1B, YWHAH, LGALS8, TBC1D10B, SLC39A7, CLASP1, DDX21, NAPA, GDI2, ACOT1, CNN1, SLC16A1, HDLBP, CDC37L1, MRPS16, SERPINE1, POLH, ALDH9A1, SDE2, MATR3, PRELID1, SEMA6C, TNFRSF12A, HSBP1, TIMM17A, YWHAZ, IAH1, ST8SIA4, HIGD2A, TIMM13, OAZ1, TRMT6, CLU, NDST2, PIP4K2A, RAD23A, TEAD1, MRPL2, PDLIM5, DNAJC30, FZD4, TADA2A, ARL8B, RBM34, COQ10A, PPM1M, CNIH4, CUL4A, OGDH, VPS72, FDFT1, SLC22A16, WDR74, SRXN1, TPD52, PGRMC2, RAB6A, PSMB4, TMEM248, DHDH, CTBP2, SPNS1, SEC24C, SYNE2, MRPL19, PTPA, IGFBP6, YWHAE, PRPF40A, ESF1, PNO1, SEPHS2, PTPN1, PPM1A, NUDT21, MYBPH, GNL3L, GOLGA4, NUDCD2, CWC27, WASHC5, ARIH2, PCMTD1, NMD3, S100B, PRKAG2, UCP3, DYNC1I2, GRPEL1, APP, UNC5CL, CDC42BPB, XPNPEP1, DDIT4, UBE3A, SLC7A2, SELENBP1, AK1, NCSTN, RSL1D1, ALKBH7, COPS6, THBS3, GTPBP2, GCHFR, RTN4, DYM, GPS1, MRPL35, HADHB, USP2, CRIP2, RACK1, ASB11, ADGRA3, PLAAT1, PTGES3, SCAMP2, BTG1, VCL, TBC1D17, MARCKS, RANBP3, NHERF2, EIF4B, EPHX1, HMOX2, ZC3H11A, BECN1, AKT3, SNX5, ATF4, EDEM1, DIPK1A, GMPR, SEC62, ELOC, CTNNA1, DDOST, PRPF8, ITGAV, JPT1, UBE2Z, TRIP12, TRAPPC3, MTX2, BTG2, STRADB, DNAJC19, HSDL2, TSTD2, GLO1, WDR83OS, DAP3, ABCF3, HTT, PEA15, RNPS1, SREBF1, CKM, GANAB, KLHL7, TEFM, MRPS18C, GTF2A2, NAP1L1, FBXW4, RRAGD, ATP6V1B2, DEPP1, LRPPRC, HSP90B1, RRP36, IMP3, C1orf174, PPP1CA, CNOT7, FCF1, HSPA1A, TOP2A, EIF2S3, STAT5B, SLC25A4, MAP1LC3B, CACNA2D1, GYS1, ALG14, CYP27A1, PDZD11, RBM24, TGFBR1, PGK1, SMPX, ACADM, TXNDC15, SSBP4, CRYZ, ABCF1, TRAP1, PEAR1, PLAGL1, ATP1A2, WRNIP1, SWI5, PALMD, CASP3, MMADHC, BCL9, ATP6V1D, COQ10B, LONP1, IKBKG, MRPL45, TMPRSS11F, THAP7, DTNBP1, RPF1, MEF2C, PRMT5, IFI44, FUT1, HIPK2, SELENOK, ACTN2, ATP5MC2, FMO1, SLC25A12, CASQ1, SDR39U1, LMNA, RUSC2, DLL4, MYL11, SPTBN1, GRWD1, RIGI, SLC44A1, HSPB6, USP40, PTGR3, CCN1, MRPL11, DES, DDX1, RABGGTA, JUP, HSPH1, SYPL1, TECR, SLC37A4, RBM17, RANGAP1, JCHAIN, RPP40, CDKN3, HSF2, PLXND1, RAD21, FSCN1, RDX, BLMH, MMUT, NDRG2, COQ9, TOB1, HABP4, MYOM1, JMJD6, PHYHIPL, PMEPA1, POMC, ECSIT, NDUFS4, TENT2, PPP2CA, MPHOSPH10, CUL1, MRPS35, TNXB, ALDH1A1, SPTB, EIF4G1, TMEM115, DUSP26, PLIN2, FKBP5, ATP6V0E1, GADD45A, MED30, PHF23, RABAC1, ANKRD30BL, RPS6KA3, FOS, C1orf21, NME1-NME2, ABCF2, MAP2K2, MYH2, AGPAT2, TMEM128, PUM3, WDR77, MRPS5, PEBP1, VPS4A, CLK1, EIF2B1, PSMC3, QRSL1, PDIA4, TNNI1, XBP1, SMC3, NMNAT1, GLIPR2, RIOK3, DCTN6, CEBPD, PSMD4, LYSET, TEAD4, NIFK, PARP8, ACIN1, NDUFV1, GADD45G, ZNF770, HOPX, CRIPT, RAB18, PINK1, ZNF207, SDHAF1, DCP1A, BTAF1, B3GNT4, HSP90AB1, ERH, NEURL1, CBX3, NSFL1C, PGP, PTRH2, RUVBL2, DNAJA4, IFIT3, RIOK2, SMDT1, PLVAP, PRKACA, AKR1B1, LSM2, ANXA2, OTUB1, DUSP1, OXNAD1, ATP11A, SEMA4D, MIA2, CDK4, GMNN, KMT5A, TLE5, LSM6, USH1C, CTSC, PNPLA2, ALDH18A1, ADPRS, MRTO4, PAN3, SLC66A1, POLR3C, CLEC3B, RELCH, PSME2, RHEB, DLST, DCAF6, H3-3B, SRP68, DUSP6, PRMT7, PHLDA3, HSPA6, EXOSC1, KDR, PTN, EIF3I, ACAD10, HADH, CCT6A, TMEM59, CHAC1, MAGOH, UQCC4, IL34, GPI, CPSF1, SART3, THY1, ALAS1, CASP8, FKBP9, TBCB, INTS11, LONP2, MAN1B1, PFDN5, TGIF1, PSMD2, UBAC1, UBD, TSPAN12, APOBEC2, PRPF4, MCUR1, UBE2E2, HSPB1, EP300, CFB, KEAP1, NPEPPS, PAK1IP1, PEX11B, RALGAPB, PCNX4, HNRNPDL, CRYAB, AKIRIN2, PLAU, PRPF3, SNUPN, ECD, SLC35A4, TNS2, C1QA, SAMHD1, VAMP8, ZXDC, PPA1, UCHL1, RALB, SORD, CLDN5, USP18, XPO7, HCFC1, GOT2, MED9, TSLIG1, CEBPG, PITX3, RSAD2, KCNAB1, STAT1, GDE1, ASNS, TTN, C11orf58, ACAD8, CD36, DDX39A, AXL, RAP1A, RABEP1, AP2S1, PICALM, ARFGEF1, TSFM, SRSF3, DUSP29, OAS1, ITPRID2, PDRG1, CD99, COPS3, PABPC4, PTDSS1, PRDX5, HMGA1, PDXK, HDGFL3, RRAGA, RPL27A, RSRC2, LRATD2, UBLCP1, MRRF, CLPTM1L, CCDC86, XPO5, DNTTIP1, MFF, FOXO1, ANO6, NT5E, RAB1A, PCK2, SLC38A2, PAN2, RAB8B, UQCRFS1, PEX19, PTER, TMEM44, FERMT2, ATP6V1H, YIF1A, LGALS3BP, TNNT3, HMGB2, USP5, S100A11, COX17, SLC16A3, TMEM123, MLYCD, PSEN1, EMP1, SLC2A4, PSMC5, THAP11, MRM2, NOL10, ALKBH5, CD59, SLN, DPH3, LARGE1, PI16, PRKAG3, COPS4, SKIC8, HADHA, TMED5, NSMAF, STX7, RCL1, GRHPR, PDHB, TP53, MOB4, NRAP, SUCLG1, MCAT, MTCH1, SLC25A30, RBCK1, KAT6B, PPIL2, TGM2, VPS28, MRPL46, NFKBIB, MX1, BKGD, GNB1, AKAP12, SNX21, CAVIN4, SEC22B, TPM3, APH1A, RTN4IP1, LIMS2, NDUFB9, PRPF38B, MLF2, SLC35D2, CCT5, COPZ1, NTMT2, TRAPPC2, CMTR1, CRIP1, FBRSL1, KAT5, GAMT, PEX2, GPX4, PFKL, MTFP1, ITGA5, RAB21, GOT1, DHRS7, HSPB7, TRA2A, LDHB, UBAP1, CASK, VPS37A, CRTAC1, ARAF, ENO3, SIX1, CCDC6, NDUFB7, THBS1, SPTSSA, HLA-DRA, TNNI2, WDR43, M6PR, ESYT2, CALCOCO2, HOXD3, TNFRSF1B, FIS1, MED15, EIF2A, SYAP1, OXCT1, MTARC2, EIF3E, BOP1, HOXA10, ZNF655, ZFAND3, ADI1, ACLY, UBE2S, CKAP4, MLX, PSMG2, GTPBP3, MSTN, CAPZB, EIF1B, FBL, PDCD11, LMCD1, LUM, CAPN3, AP2M1, RAB5IF, ANGPTL4, TMEM140, STX12, SGPP1, NDUFB6, ETFB, TIMM8A, ATG4D, VCP, GADD45B, EIF4H, SAT1, ANXA7, ZRANB1, PFDN4, RRS1, SLPI, VARS1, MEDAG, PHKA1, MBP, TOP1, MLEC, MRPL54, WDR46, KIAA1143, CHST10, ALDH6A1, CACNG1, CLIC5, EMC3, JAK1, SLC25A6, MORF4L2, ABHD4, BCL3, NDUFA10, NDUFC2, DDO, DNAJC5, AGA, IGSF1, SAR1B, XIRP2, USP14, RGS5, PFKM, TMED2, NMT1, TLK1, EPB41, GNA13, NTAN1, IPO4, SLC1A5, GLUL, ECH1, CBX1, TMEM120A, PCBP1, ANAPC13, GPX1, COX4I1, RBM10, AZIN1, RHOB, CXCL12, FILIP1L, MSS51, HSP90AA1, MRPL52, MRPL43, SERPING1, BPNT1, COASY, CLCN3, MGP, SERHL2, MAOA, AFF3, TRUB2, ADAM10, PLXNB1, FAM81A, ING4, PPARGC1A, PPP3CA, RNF207, TAF12, HJV, CCM2, AGBL3, SELENOP, MAP1LC3A, HOMER2, NME6, RPS20, CAND1, PES1, HYPK, PRKD1, MSRB3, DDX55, BUD23, PTPRB, RPSA, UBE2J2, TLCD4, DMAC1, UAP1, TYMS, TPRKB, C1orf35, PPIL4, PNRC1, MRPS6, PKIA, MAZ, MCM6, CDK10, CCNI, SAP30, ENPEP, SNX3, SETX, LRRC28, FHOD1, FRRS1, CRISPLD2, DNAJB6, C15orf61, PYGM, KLF10, ABR, ANXA11, ATP5F1B, ADA, ARL6IP5, LETM1, BCAS2, CDK9, USP7, WLS, RWDD1, MCL1, ACADL, RNF130, KAT8, EPAS1, DDX27, SBDS, ZDHHC18, SERPINF1, RXRG, SBNO1, ACBD3, KIN, TAP1, SETDB1, UTP23, ACOT9, RPP25L, AUP1, CCDC85B, GET1, MB, ETNK1, PPP3CC, CLIP1, PRPSAP1, UGP2, COG8, ASPH, PPP6R3, FASTKD4, MRPL32, TXNDC9, PTGES2, RPN1, GZF1, HACD1, HPRT1, HINT2, HMG20A, EGF, PSMB5, CASQ2, CHRNA1, AK3, MLLT3, G3BP1, SLC19A2, ARPC5L, PDLIM7, DAZAP2, MRPL1, CLDND1, MTDH, RBM19, SRPRA, RAB10, MRPS27, PRRC2A, PDK2, GPD1, C6orf47, ACTN1, ATP1A1, PPP2R1A, CFL2, ITGB5, ANKRD10, CCDC8, PFDN2, CXCL10, EIF1AX, CTSB, PIGC, CAV2, SEMA6D, RBM8A, PHB2, CDC37, CDK19, SUPT6H

Column: pone.0019774.s015.xls-Lantang-prenatal-human_Gene
Genes (1477): VBP1, FEZ2, ATG4A, SS18L1, ZFP36L1, ANKRD1, TLK1, PEBP1, SELENOK, SNRPG, PSME1, TTN, GMPR, NHERF2, DCTN1, LMCD1, SMC4, TYMS, SOX7, SERPINF1, MLLT11, CTBP2, SCFD1, TMEM44, CAT, ASPH, MAN1A1, MED6, DMAC2L, MAGEH1, SH3GL3, PDS5B, PBX3, VKORC1, SPTB, TGFB2, TOP2A, NONO, GMNN, EMC9, CORO1C, CHST10, RBM34, SMAP2, CDC42BPB, SEC13, UQCRFS1, PSMD9, PEA15, HSPA5, SGCD, STX7, GOLGA4, RNASEK, HSPA4, MOXD1, PACSIN3, IFT46, PPP1CB, SNX5, CDKN1B, FHL2, WDR77, RPF1, CASP3, SLC2A1, GRSF1, RASGEF1A, SEC24C, FAM149A, PLA2G12A, COL6A1, BLMH, RWDD1, SF3B4, TNMD, MAP1LC3A, HOXA10, GOLGB1, ENO2, TMED2, RUNX1T1, AFF3, AKR1B1, YWHAZ, NR3C1, PCID2, RPF2, ANKRD30BL, ATP5F1A, KERA, COL8A1, APCDD1, PLTP, SLC35B2, SEMA6D, COL21A1, PRELID1, CHMP2A, CCT6A, CDC34, PAFAH1B3, PGRMC1, CUL7, CLPTM1L, JPT1, SH3KBP1, RAB18, ARF5, GPD1, PLXND1, ZNF268, COQ8A, SMAD4, PPA1, DNAL4, ARL6IP5, RAB21, HNRNPDL, TEAD4, PNMA1, TMBIM6, PPP1R14A, HSPH1, SEC23A, NSFL1C, CHST14, H1-0, GPD1L, RAI14, ATP1B4, AP4S1, SHF, SMARCA2, DKK3, DEK, REXO2, PSMD2, ARPC5L, PXDN, CHCHD10, CHMP5, CPT1B, TRMT11, PPP2R1A, NDUFS4, TMEM59, NECAP1, TPRG1L, MTA3, KIFBP, UBE3A, BMP4, LAMTOR3, GDI1, RPL14, AP1S1, FNDC3B, MAGEF1, DAG1, HCFC1, MTMR14, STRADB, SFRP4, CACNG1, TLE5, PRMT5, TYK2, INHA, RPA1, NIBAN1, TMEM255A, PTBP2, UBE2S, SLC19A2, NSG1, GAS2, FOLR1, TRPC4AP, CLK1, RARRES1, TXN, ELAVL2, PJA1, SAR1B, ANXA2, DHX15, SLPI, RSL1D1, PRRC2A, ACTN1, SCARB1, RIOK3, HLA-DQA1, UBE2L3, ZNF280D, IDE, PTGDS, DNAJB11, SWI5, DHRS7, SLC39A1, CLEC3B, PKIA, DLL4, RDX, TNNT3, LDB3, RPP40, CALM1, CMTR1, MAZ, LUC7L3, RGS4, GTF2I, DDX21, CCDC107, CLDN11, MEAF6, BLOC1S1, UTP14A, H2AJ, CAV1, ESD, MAP3K20, PRXL2C, STIM1, EZR, EPHA4, LTA4H, OGN, SEC11C, KAT6B, FLNC, LOXL1, PDLIM7, CD164, PTX3, POLR1D, NDUFV2, CXCL13, RXRB, CALCB, TCEA3, RABAC1, ATP6AP1, CDH5, CCT5, GET3, ANO6, FZD5, COL12A1, LIMCH1, H2AZ1, MEF2A, TENT5A, AGPAT2, MYOC, HSPB2, MYOZ3, MRPS5, CYP11A1, TCFL5, TSC22D1, ATP1A2, KHDRBS3, CMAS, ACO2, GNB1, ARGLU1, MRPL43, ENTREP1, MSS51, ADSS1, HOXB7, AK3, FGD1, PPP1R1B, SUMO2, GSAP, KIFAP3, PSMC1, NAP1L1, PPM1M, MAN2A2, PARN, CTSC, FERMT2, UQCC1, EFEMP2, CDK9, DLK1, RAB8B, TRAK1, MB, ABCF1, PSMD12, N4BP1, CIPC, SMTNL2, TBX15, NARF, FABP3, MPZ, CLU, PAN3, STMN1, SLC2A4, GLMN, ANP32E, ITGA5, POLR3B, HAPSTR1, RAD23B, LIPA, UBXN4, KHNYN, KLF5, HSPE1, MUC5B, TRIP12, DIRAS3, ARHGAP11A, CLDN5, HSD17B12, ACTR10, NCKIPSD, CCDC8, FCHO1, IFRD1, SKAP2, OGDH, SRSF2, CSRP2, RMDN3, DSC2, EGF, SERPINH1, TSLIG1, BAMBI, IDH3B, ING4, PLA2G7, RPL27A, SLC20A1, HADHB, SCD, HMOX1, CASQ1, DPH5, SDHD, NAA20, GPS1, G3BP1, HSD3B2, B3GLCT, PI16, VARS2, ADCY4, CHSY1, ALDH18A1, ECSIT, AK2, SFT2D1, NPR1, MEF2C, RBP5, NFKB1, HSD17B4, LUM, AHCY, TP53, PSD, CCNC, BACC1, PIK3R3, SOD2, DZIP1, EIPR1, PRKAG3, UROD, NET1, XYLT1, PLAT, SLC31A2, ITGB1BP2, PREP, HMGB2, MAP1A, HGS, AP3B1, FUCA2, SNTB1, PTPN21, HSPB3, SAMHD1, SLC22A15, VDAC3, OGT, MRPS6, MATR3, LDLRAD4, RLN2, ATP6V1D, RAB3A, LIG1, CD99, RPN1, POLDIP2, GOT2, PER1, SPCS2, BUD23, PLN, TRAM1, PLAAT3, ERGIC1, EIF4EBP1, COL5A2, DPM1, FKBP7, FBXO31, BTBD3, RSL24D1, NDUFA10, SYAP1, RABEP1, CYRIB, TADA2A, UBE2E2, VPS28, MAOA, DNAJA4, TGFBI, INA, ARPC3, CCL2, RUVBL2, IDH1, NOL7, APOBEC2, RPL36, NUSAP1, ISOC1, PRND, LPAR6, ANKRD10, DAD1, SEMA4D, MYLIP, IL3RA, PRKACA, PLXNB1, GIGYF2, PNRC1, DKC1, PPFIA3, EED, CRK, CDK4, RRAGB, CCNG1, XIRP2, CADM3, CBX3, PSMD8, LIMD2, SCAND1, DDR1, TMEM168, BEX5, QDPR, RAB10, MRPL45, ABR, NCSTN, WDHD1, MED12, UNC45A, CPSF3, SLITRK6, CSNK1E, MPZL2, U2AF1, CHIC2, HMGA1, C11orf58, ANXA7, MYH7B, GARNL3, STX11, SFRP1, NUP93, ATP5MC2, MCUB, HPRT1, APOE, DUSP29, CNTN1, ANKMY2, EPB41, GSR, MAOB, LIMS2, HMGN2, CS, IGFBP2, RABGGTB, WHAMM, TMEM123, MAF1, MYOZ2, CARTPT, APP, GYS1, RFLNA, PAPSS1, CCDC90B, LRRC39, COQ10B, MADCAM1, PCBP1, NIBAN2, RPS20, AKIRIN2, MYOG, ATP6AP2, SETD3, RARS1, NUDT2, EWSR1, FRRS1, HSPB7, PTGES3, GNAI3, TNRC6A, TNFRSF13B, CA3, GOT1, RAB33A, FBXL2, PRKCZ, PSMA5, NTN1, ATP6V1B2, GPC3, POMGNT1, FAM241B, IGFBPL1, RBM22, UTP18, PSMA2, MAFB, CTSB, DDAH2, EIF4G2, PSMB7, RAB3C, MYOM1, NIPSNAP1, PTK7, FBRSL1, WDTC1, NEO1, HSPBP1, RAB5IF, LMBR1, SMPX, COL5A3, TMEM40, PIP4K2A, C6orf62, CRIP2, TRA2A, SMDT1, SEMA6C, CHRAC1, DCN, SKIC8, HAPLN1, BRD3, GGCT, RRAGC, CDC42BPA, ISCU, WT1, DDO, DNAJC15, ID2, CITED2, DUSP1, SAT1, SRC, IGSF1, RAD17, ATP5PO, KDR, SLC25A1, COQ10A, MBD4, SLC26A11, NUDT21, SAV1, CD34, SRPX, TMED7, CABP1, PTPRK, TPM2, GZF1, PTP4A3, HDAC7, INPPL1, NNT, TNS2, NAP1L3, GLS, RNF31, PDLIM5, ISLR, LSM2, MAN2B1, SEC61A1, EGFL8, OLFM1, ADGRA3, SLC6A12, ATP1A1, CXCL14, YWHAH, RIDA, ATF4, CYBA, DNASE1L1, SNCA, NCK1, POLD2, IVNS1ABP, TERF2IP, PPME1, BTAF1, KPTN, ANGPTL6, DIPK1A, FIG4, PRDX5, PSMD5, DCAF10, SERPING1, SPNS1, DDB2, CLN5, EXOC3L1, ACADS, SMG5, MLEC, DPYSL3, GLB1L, RAMP1, MMP14, COX17, CPA1, COG8, ARHGAP18, CWC27, PARP6, CRTAC1, NDST2, UGP2, GUSB, PDE4DIP, PA2G4, MYH3, VAMP8, ARF4, PSMD4, ALAS1, THBS1, ACY1, MAGED1, GNL3, TUBA4A, UBL7, NNAT, PSMB4, THBS3, SGMS1, WDR44, FCGRT, RUVBL1, DCUN1D1, EPYC, ACLY, SMAP1, HSD17B7, NCOR2, HJV, MYBL2, MICU2, UBE2D1, NDUFS2, VTA1, WWP2, MIMS2, STXBP1, STX5, FHL3, PGRMC2, ADSL, WDR74, KRT4, FKBP10, ATAD2, HSP90B1, COX7C, VDAC1, COPS4, MPC1, EIF3E, PRSS35, NDUFS1, UCHL1, BLVRA, SORD, RING1, PIGK, NDUFA5, COPZ1, SEC14L2, UBE2D3, PFDN4, ENPEP, RTN4, XPNPEP1, OLFML3, MVP, CEND1, USP9X, ASB2, MYOD1, EFNA4, UBE2G1, QPCT, SEC62, CD320, HDLBP, ABCB1, TPGS2, PICALM, POLE3, LNPEP, CFL2, RCHY1, COL11A1, CHST15, FSD2, EMP1, HERC1, CSNK1G2, CBX5, SPTBN1, GABARAPL1, PFDN2, MORF4L2, FEN1, WASHC5, CD83, NPTN, SLC25A5, TATDN1, ANK3, EIF1B, EIF2A, CASP8, RAB1A, MYOZ1, PTGR3, SLC25A39, RRBP1, HEXB, PAICS, DES, GPT, RPL5, PCNX4, AGA, SYNCRIP, NDUFAF2, SGSH, RCOR1, PRPF31, PLOD1, CKMT2, CYB5A, ZNF22, FUNDC2, ALKBH5, ATRN, MYH2, MCM6, GPI, DAP, RRS1, APH1A, HMGCS1, THY1, NT5E, TMEM98, GMPR2, BTG3, RPS6KL1, ATF6, RBM10, TMED10, MRPL53, PROS1, UFM1, MARCKSL1, DENND2B, FAM3A, RHOC, ARF3, GNAS, FYCO1, BIN1, CD36, STAG2, TMED5, TBCB, ABHD11, PGAM2, TBC1D1, USP2, SCG2, FSCN1, SBDS, EVA1B, PAK1, SELENOP, GAP43, FGL2, PLD3, PTTG1, NRAP, RAB13, ZFYVE27, NDRG2, RRM2, SLN, DSCC1, TEAD1, SPRY2, ELOVL4, MTTP, ACSL6, PTN, YWHAE, DMXL2, PDPK1, CALY, HAS2, LDHB, FBXW9, PCLAF, RIPOR3, GNB2, MAU2, COMMD6, PDCL, ATP6V1H, NPEPL1, ZNF644, ELOC, CPSF1, MDFI, FASN, GSTT1, CCT7, ACADL, CAPN3, MESD, PDCD5, BAG3, LIMA1, RAB5C, ST8SIA4, PDCD6IP, SRPX2, MAFG, C1orf198, PPP3CC, ERH, PPP2R2B, SEC22B, TPD52, ASXL1, RTF1, CAPZB, LSG1, CD9, BTG2, ZSWIM8, OCA2, MTHFD1L, TXNIP, PLVAP, ADAMTS20, PPP4R3B, DISP1, RAP1GDS1, NUP188, RIMKLB, MATN2, RPS6KA3, CCSER2, CCNI, TSPAN7, LYSET, PFKM, SIX1, ZNF655, TRIM13, CAB39, HSPB6, NDN, TYRO3, SLC1A1, SRL, KLHDC9, PFDN1, FBN2, MTUS2, COA5, CD55, CDK5, FEZ1, PPIB, KGD4, DDX6, GCK, TMEM179B, COX4I1, MSMO1, ASB11, MICAL1, CD74, PPARGC1A, SVBP, ADAM10, MUSTN1, LDHA, RGL2, DENND6A, TSPAN31, SGCE, SHC1, ARAF, ZNF618, VAT1, GOPC, PRKAG2, PLCE1, OXCT1, SRSF1, TCEAL2, PODN, PFKL, VCAM1, HLA-DRA, SELENOW, RPSA, ETV5, PLAGL1, RALGAPB, KEAP1, HERC2, TNFRSF12A, DTNB, FITM1, TRIM45, CASQ2, NUB1, UBLCP1, GOLPH3, SNX6, MYL2, RDH11, PMEPA1, PALMD, MPPED2, KLHL31, PXDC1, SERPINE2, PAFAH1B1, SLC25A24, PRDX6, FBXL4, FOLH1, PSMG2, SCG3, ELAVL4, HNRNPUL1, CNRIP1, DPP4, MED20, NAGA, NUTF2, PDGFRB, CD24, PPM1A, ITIH5, AP2S1, UPK1B, SRPRB, SRF, NMD3, LONP1, COPS5, MBP, CAPRIN1, ACADM, RGS2, ARHGEF39, PTH1R, NRAS, SLC25A4, ZNF76, FKBP5, CCDC3, CCDC92, COX7B, POLR2H, MSN, ACYP1, BBS12, HSP90AA1, IDH3A, MEF2D, FMO1, LRATD2, DLST, MAPK1, HEY2, ISM1, PDIA4, CASP4, TMEM51, TOB1, SPART, ALYREF, CD200, SNX14, UBXN7, ETS2, CAVIN4, TNXB, FEM1C, P3H4, HSPB1, ANXA8, PHB2, NKIRAS1, ZHX1, FKBP9, BICD2, MGAT4C, SCAMP2, ENG, DPCD, CCT3, HDAC2, ABHD14A, ARVCF, AOC3, LSM6, ERGIC2, MXI1, RANBP9, DYNC1I2, ASAP1, SDC2, GFOD2, BUB3, FADS1, ANGPTL1, EIF4ENIF1, CEP78, AICDA, STAR, EMB, KLHDC3, SEPHS2, TSPAN12, MAPRE1, CASTOR1, CDH13, TOX, FDFT1, HNRNPK, CLK2, AKAP12, MSTN, GLIPR2, HMGN4, NDUFB6, PNP, TPM3, HADHA, ACTN2, ASNS, SLC22A17, TLE1, PKM, ANXA4, UBA2, CPSF7, CRYL1, SSBP4, MCL1, BLM, HOXC4, HP1BP3, PDGFRL, HADH, ATP9A, INPP5F, STX12, YPEL5, ANAPC5, CAV2, SFXN4, NELFCD, B4GALNT1, SGPP1, USP14, CTNNBL1, PNISR, ARMH4, PAGR1, MLF1, PIK3IP1, FXR1, TUBE1, MAB21L1, EPAS1, CDKN1A, IL13RA1, EIF3A, S100A11, ITM2B, ATP5F1B, HYPK, ANTXR2, SLC25A6, NEFL, ITGA6, JAK3, STX6, DLD, ZNF346, HMGB1, PGD, PPIL1, ACOT1, CD47, HSPB8, HSP90AB1, MAP2K1, NUDC, SLC15A2, BIRC3, ZNF207, SLC39A7, CNDP2, NAPA, FAM81A, MAT2A, PYGM, LRRC17, UBAC1, DGCR8, RTN3, TTF2, H3-3B, LXN, CCDC85B, ABRA, MLF2, CSRP1, JUN, FAM234B, TNNI1, SFXN2, CDC42EP2, CTHRC1, PDLIM1, WLS, PHTF1, RXRG, TSC22D2, WDR18, ADPRS, PPP2R3A, CPE, LRP6, ETV1, AK1, SF3B2, GATA6, UBE3B, RELCH, CKAP4, CD59, FXYD6, MYF6, BCAS2, PHKA1, WBP1, NPEPPS, TMEM222, CDO1, VSTM4, ZNF217, SNTA1, WDR45, AZIN1, NUP85, SERP1, CNN1, EIF1AY, PTPRF, TCEAL8, ECI1, SPTAN1, ENO3, FOXF2, SLC35F5, PDK2, DTWD1, PPP6R3, PLAAT1, MSRB1, PALM, SYBU, XPO1, STRAP, MFF, CMTM3, SCAMP4, SOX4, DDIT4, TNFAIP8, ZNF462, DENND4B, PSMG1, TMEM131, VSTM2L, MYF5, BMPR1A, PSIP1, HSDL2, PLIN5, UTP23, NIPSNAP3A, GTF2A2, RYR1, RNF10, BAG2, ARSD, TGIF1, ALKBH7, RCSD1, NOTCH4, RGS5, FAM184B, RAB6A, GGT7, FZD4, NRSN1, ITGA2B, JCHAIN, SLC37A4, HOPX, BTG1, CYP51A1, PRPF8, SPRY1, CKM, CDKN2D, MGP, MAP4, S100B, GPC4, HSF2, TFEB, HNRNPH3, BNIP3L, MAPK3, COL14A1, ADNP, PDLIM3, PDHB, KCNAB1, PPP1R3C, TRIM54, VMA21, WRNIP1, TRO, RACK1, MEX3C, CUEDC2, MEST, UFC1, CHRNA1, SEH1L, ITGB1, PTCD2, TPT1, AXL, CDC25A, ESF1, DNAJC19, MYL11, CNN2, CENPF, PGK1, COPS6, BCL11A, SLC49A3, STX16, OVCA2, SYPL1, ACP2, SUOX, DUSP26, SNRPF, NISCH, MMP2, CAMK2G, KLF6, LSMEM2, NFIL3, CAND1, PPP2CA, MTCH1, MARVELD1, NID2, NDUFS8, SRSF3, PACSIN2, ZRANB2, GOLGA2, GSTM3, OAZ1, CRISPLD1, DMD, OXR1, ARPC1B, SETD5, PPP1R3B, AKIRIN1, EPHX1, UBA3, ARG2, COQ9, NEB, BHLHE41, PABPC1, HACD1, TNC, TSPAN2, CREBZF, YPEL4, TNNT1, ARL8B, ACVR1, XBP1, CACNA2D1, RSRC1, MLX, STAT5B, PPIC, SMC3, TMPRSS11F, CRYAB, ST6GALNAC4, PAPOLA, TPBG, NIFK, HSPA13, NUP133, ZC3H11A, ALDH1A1, AMPD1, BCKDHA, SF3B1, FHL1, EIF3M, C4orf46, GNPTAB, ATP2A2, SLC25A30, DYNLT3, MYBPH, MAGI3, PRPF40A, GPRASP2, RESP18, YIF1A, NDUFB9, SNX24, GSTO1, EIF2S3, CD81, POLG, MYL1, ATP11A, ATL1, TCEA1, PFDN5, WDR83OS, RFC4, BASP1, DHRS11, PIGC, CCDC34, PRKAA2, BACH2, PSMB5, PAIP1, SPATS2L, NFATC4, PFKP, TMEM47, ARL2BP, PAPSS2, PIAS3, CASK, MTMR7, CNMD, RBM5, STRA6, ABHD12, ITGB5, SEC11A, POSTN, ETNK1, SLC16A3, TNNI2, VLDLR, MYH7, FOXJ3, UNC45B, SPARC, RNPS1, NEURL1, PRKRA, STAT3, NUS1, TP53INP1, EIF4H, CST3, MGST1, MED7, LMNA, CXCL12, TBC1D12, NECAP2, SREBF1, NOVA1, APLP2, RYR3, SULF2, PDCD2, PCSK1N, SLC29A1, MARCKS
